Paper: PMC7619462
Source: Rummagene, which extracts columns of genes from supplementary tables. Genes are given as human symbols even where the study used another organism, and not in the table's order.

Column: EMS218177-supplement-Supp_Data_2.xlsx-5_Human_GPCRs-GPCR_name; EMS218177-supplement-Supp_Data_2.xlsx-6_Human_agonist_pairs-GPCR_name; EMS218177-supplement-Supp_Data_2.xlsx-7_Human_non-agonist_pairs-GPCR
Genes (64): SSR3, PTH2R, HCRTR1, GIPR, MCHR2, NPY2R, MC5R, NMBR, OPRK1, NPY1R, MRGPRX3, NPSR1, TACR3, GLRA2, AGTR1, GPR37, OPRM1, SSR4, CCKBR, APLNR, NPY4R, FPR2, NMUR2, GHSR, MCHR1, SSR1, MAS1, FPR3, MRGPRX2, SCTR, SSR2, QRFPR, GRPR, EDNRB, MRGPRX1, NMUR1, OPRD1, AGTR2, CCKAR, CRHR2, VIPR1, GHRHR, AVPR2, NTSR2, TACR2, MC3R, GLP1R, MC2R, GALR3, VIPR2, C3AR1, NPY5R, TACR1, GALR1, CALCR, CRHR1, CCR6, EDNRA, GNRHR, FPR1, GALR2, MC4R, GLP2R, PRLHR

Column: EMS218177-supplement-Supp_Data_3.xlsx-3_DeorphaNN-HumanClassB-GPCR
Genes (12): VIPR2, GIPR, CRHR2, GLP1R, GLP2R, CRHR1, SCTR, CALCR, GLRA2, VIPR1, PTH2R, GHRHR
